Paper: PMC8858922
Source: Rummagene, which extracts columns of genes from supplementary tables. Genes are given as human symbols even where the study used another organism, and not in the table's order.

Column: 18_2022_Article_4169.nxml--Protein
Caption: been found to play key roles in the regulation of the adipogenic program (Table **3**)  Summary of epigenetic and epitranscriptomic factors involved in the early phases of adipocyte differentiationHDAC3SIRT6KDM5ADNMT1FTOZFP217
Genes (5): KDM5A SIRT6 HDAC3 FTO DNMT1
